Source: Rummagene, which extracts columns of genes from supplementary tables. Genes are given as human symbols even where the study used another organism, and not in the table's order.

Genes (5): C2 C3 C4A C5 C6
Column: v1.xml-Table_7-ID; v1.xml-Table_13-ID

Paper: PMC13709304
